Paper: PMC7689470 (part 1 of 3)
Gene lists read by software from the paper's tables and supplementary files (Rummagene). Names were converted to human gene symbols, whatever the organism studied; row order is not kept.

Column: 41598_2020_76347_MOESM3_ESM.xlsx-CF-Meta_DEGs-Symbol
Caption: phenotype. We split the remaining signatures into three groups: (1) the three disease signatures (**2**)  Additional File 2 – Core Signatures
Genes (285): ABHD5, ACSL1, ACTB, ADAM19, ADAM8, ADAM9, ADGRE2, ADM, AGBL2, AGFG1, AIM2, ALDH3A1, ALOX5, ALOX5AP, ANP32A, AQP9, ARHGAP15, ARHGDIB, ASIC1, ASTN2, ATP6V1B2, B3GNT8, BCL2A1, BCL3, BCL6, BEST1, BIN2, BTG2, C11orf16, C16orf89, C5AR1, CA5B, CAP1, CARD16, CASP4, CCL4, CCR1, CD14, CD93, CEACAM1, CEACAM3, CEACAM4, CEACAM6, CEBPB, CFAP299, CFAP47, CHST15, CHST9, CHSY1, CKAP4, CLDN8, CLEC4A, CMTM2, CNTD1, COL21A1, CORO1A, CREB5, CSF3R, CSRNP1, CSTA, CXCL1, CXCR1, CXCR2, CYB5R4, CYBC1, CYP2A13, CYP4B1, CYP4F3, DDX60L, DEGS2, DENND3, DLEC1, DMKN, DNAAF6, DNAH10, DNAH5, DUSP1, DYDC2, DYNLT5, E2F3, EFHC1, EGR2, EPHX1, ERC2, EVI2B, FAM107A, FAM53C, FAM81B, FANK1, FCER1G, FCGR2A, FCGR3B, FERMT3, FGD3, FGFBP1, FOS, FPR1, FPR2, G0S2, GALNT7, GCA, GCNT3, GK, GLT1D1, GMFG, GMIP, GPR162, H2BC12, HAGHL, HBEGF, HCAR2, HCAR3, HCK, HIF1A, HLX, HSPA6, ICAM3, IER2, IER3, IFI16, IFNGR1, IFNGR2, IFRD1, IFT172, IGSF6, IL18R1, IL18RAP, IL1B, IL1R2, ING5, IRAK3, IRF7, ITGAX, ITPRIP, JAML, KCNJ15, KIF21A, KLF6, KRT6B, LAPTM5, LAT2, LAYN, LBR, LCP1, LDHA, LILRA2, LILRB3, LMNB1, LPCAT2, LRIG1, LRRC2, LRRC45, LY96, MAP4K4, MAPK3, ME3, MLF1, MME, MMP25, MNDA, MOB3A, MOK, MORN1, MPEG1, MS4A8, MSL3, MYD88, MYL6, MYO1F, NAMPT, NCF2, NCF4, NDEL1, NEK11, NFIL3, NFKBIA, NINJ1, NPIPA1, NRBF2, NRDC, NWD1, ORM1, OSM, P2RY13, P4HTM, PHF23, PIK3AP1, PIK3CD, PLAUR, PLEKHO2, PLSCR1, PPP1R16A, PPP1R18, PRDM1, PRMT2IP, PROK2, PRSS12, PTAFR, PTPRC, PTPRE, PTTG2, PZP, QPCT, RAB24, RAB31, RAB43, RAB8B, RABL2B, RAF1, RASSF2, RESF1, RFLNB, RGS18, RGS2, RHOG, RNF149, RRAGC, RUBCNL, S100A12, S100A4, S100A8, S100A9, SAMSN1, SCARA3, SCGB1A1, SEC14L3, SELL, SELPLG, SEMA4D, SERPINA3, SH3GLB1, SH3YL1, SHANK2, SIGLEC5, SIRPA, SLA, SLC27A2, SLC2A3, SLFN13, SNX10, SORL1, SP110, SPATA18, SPATA33, SPON2, SRGN, SRPK1, SSH2, STAT3, STOX1, STX3, STXBP2, SVIL, THEMIS2, TIMP1, TLR2, TMCC3, TMEM120B, TMEM14A, TMEM71, TNFAIP6, TNFRSF1A, TNFSF10, TNFSF13B, TP53INP2, TRIB1, TSPAN19, TSPAN6, TSPOAP1, TTC16, TUBA4A, TYROBP, UPP1, VASP, VMP1, VNN2, VSIR, VWA3A, WDR86, WIPF1, XRCC2, ZBBX, ZC2HC1C, ZDHHC18, ZFP36

Column: 41598_2020_Article_76347.nxml--Symbol
Caption: Intersection of the DEGs from the LowTmp-Meta signature with the CFG set yielded 3**2**  Transcriptomic and functional genomic support for candidate mediators of low-temperature rescue of ΔF508-CFTR traffickingLogFC ± SEMPSMD9NDUFAF5COX4NBEDN1AKAP8DNAJB2UBAC2DNAJA1SEC22BMETPANK1DNAJA3GTSE1UBE4BHSPA1AHSPA8RNASEL
Genes (17): AKAP8, DNAJA1, DNAJA3, DNAJB2, EDN1, EMC8, GTSE1, HSPA1A, HSPA8, MET, NDUFAF5, PANK1, PSMD9, RNASEL, SEC22B, UBAC2, UBE4B

Column: 41598_2020_76347_MOESM2_ESM.xlsx-NEDD8_C18-Symbol
Caption: For this analysis, we used **1**  Additional File 1 - Individual Signatures
Genes (56): ABCA13, ACMSD, ADARB2, C18orf32, CA1, CCL7, CHST2, CXCL10, CYLC2, CYP4F22, DEFA3, DNAJB9, DNASE1L3, DOC2B, ELAVL4, FAM90A1, GAGE2E, GAL3ST1, GALNT2, GLP1R, GPC4, GPR26, GRIA2, IFNB1, IGSF22, KLK6, KRT5, KRTAP5-7, KRTAP9-3, MBOAT4, MROH7, NEDD8, NEK5, NPC1L1, NUTM2E, OPN1LW, OR10G8, OR13H1, OR6Q1, PDIK1L, PLA2G1B, PLAT, PTX3, PXT1, RARRES1, REEP5, RTL8C, SIGLEC8, SLC37A2, SLC6A4, TAF9B, TBPL2, TIGD3, TRPM6, UGP2, ZNF534

Column: 41598_2020_76347_MOESM2_ESM.xlsx-SIN3A-Symbol
Caption: For this analysis, we used **1**  Additional File 1 - Individual Signatures
Genes (113): ACKR1, ACOT4, ADGRA2, AGT, AGXT2, AMMECR1, ANKRD52, AREL1, ARL6IP6, ATP6V1A, BCAT1, BICC1, BIVM, BPY2C, C17orf58, C4orf17, CA1, CACNG6, CADM3, CASP5, CBLN2, CCDC106, CCL11, CCL7, COMMD10, CPNE5, CTCFL, CYTH4, CYTL1, DCLRE1A, DEFA3, DEFB121, DEPDC1, DERL1, DNAI2, DOCK10, DSCAML1, EPGN, FAM90A1, FBP1, FBXO4, FGFBP1, G0S2, GAGE2E, GGACT, GPER1, GPR27, H4C13, HENMT1, HMOX1, HRCT1, HSD17B4, KAT2B, LMNTD1, LRRC31, MFAP4, MRC1, NBN, NEK5, NUDCD2, OR2AE1, OR5D13, OR7C1, OR7D2, OSTC, P2RX6, PACSIN1, PCDHGB4, PDZK1IP1, PGM2L1, PLCB2, POGLUT3, PPP1R3C, PROM2, PTGFRN, QRICH2, RAB5C, RIPPLY3, RUNDC3A, SAMD12, SERPINA6, SESN2, SH3D19, SHANK1, SIN3A, SLC12A7, SLC14A2, SLC17A6, SLC17A8, SLC22A8, SLC2A10, SLC3A2, SNX10, SWSAP1, TAAR5, TFF2, TMEM106B, TMEM198, TMEM266, TMEM87A, TRPM6, TSPEAR, TXLNB, VTCN1, VTN, WIPF1, YWHAH, ZDHHC13, ZEB1, ZIC5, ZNF534, ZNF710, ZNF85

Column: 41598_2020_76347_MOESM2_ESM.xlsx-SYVN1-Symbol
Caption: For this analysis, we used **1**  Additional File 1 - Individual Signatures
Genes (107): A2ML1, ACMSD, ADAM30, AGT, AMELX, AMOT, APOBEC3A, APOH, ATP2B4, ATP6V1A, AVPR1B, BCAT1, C9, CA1, CADM1, CBLN2, CCL7, CCT5, CD164, CDCA7, CDK2AP1, CEMIP, CFAP161, CHURC1, CIDEB, CKAP2, CPSF4, CXXC5, CYLC2, DEFA3, DEPP1, DERL1, DGAT2L6, DNAJA3, DNAJB9, DOK1, EFCAB14, ELOVL7, EPB41L3, FAM90A1, FBP2, FCRLA, FHL5, FKBP1A, GAGE2E, GFOD1, GINS2, GIPC3, GNG12, GPRIN3, HBM, HLA-DQA1, HTR1F, LOX, LRCH2, LSM6, MAD2L1, MBL2, MGARP, MGAT1, MME, MRC1, NEK5, NIPSNAP2, NMBR, NPM3, OCSTAMP, OIP5, OR10A5, OR10Q1, OR13H1, OR2K2, OR2T34, PLCB2, PNMA2, POLR1F, PRAMEF20, PRR32, PTF1A, QRICH2, RAB40B, RBMXL3, RRS1, SCG2, SCNN1B, SERPINA6, SERPINI2, SHCBP1L, SLC39A6, SLC60A2, SORL1, SYVN1, TAF9B, TMEM126B, TMEM145, TMEM245, TP53INP1, TPRX1, TRPM6, TRUB1, TXNDC15, UBA2, USB1, ZBTB41, ZNF467, ZNF534, ZNF710

Column: 41598_2020_76347_MOESM2_ESM.xlsx-SYVN1_C18-Symbol
Caption: For this analysis, we used **1**  Additional File 1 - Individual Signatures
Genes (127): ABCA13, ACOX2, AMOT, APCDD1, ARRDC4, ASB9, ATP2B4, ATP6V1A, BCAT1, BICC1, CA1, CADM1, CAMK2N2, CCKAR, CCL7, CCT5, CD164, CDCA7, CDK2AP1, CEMIP, CFAP161, CHST2, CLCN4, COL15A1, CPSF4, CXXC5, DEFA3, DEFB129, DEPP1, DIPK2A, DNAJA3, DNAJB9, DSCAML1, EFCAB14, ENTHD1, FAM163A, FAM90A1, FKBP1A, FLT1, GCG, GNG12, GPR27, GPR85, GXYLT1, H2BW1, H3C2, HOGA1, HRH3, HSPA6, ISM2, JPT1, KCNE1, KCNJ2, KLF2, KLK6, KRT5, KRT7, KRTAP5-2, KRTAP9-9, LOX, LRCH2, LRRIQ1, MFHAS1, MFRP, MGAT1, MLIP, MME, MRAS, MRC1, MXRA5, NEGR1, NEK5, NFE2, NIPAL1, NIPSNAP2, NOXRED1, NPBWR1, NPM3, NUTM2E, OIP5, OPN1LW, OR10G8, OR10G9, OR13H1, OR2AE1, OR6B1, OSTM1, PCDHGA12, PDCD1, POLR1F, PRR32, PSME3, RARRES1, REG4, RRS1, S100A9, SERPINA6, SFRP1, SHANK1, SHCBP1L, SIGLEC9, SLC1A3, SLC39A10, SLC39A6, SLC3A2, SLC5A7, SLC60A2, SNAI1, SORL1, SPTSSA, STEAP4, SYVN1, TAAR5, TAF7L, TAF9B, TBX15, TMEM145, TMEM182, TNFRSF10D, TP53INP1, TRUB1, TXNDC15, UBA2, USB1, VIL1, WNT3A, ZNF354A

Column: 41598_2020_76347_MOESM2_ESM.xlsx-NEDD8-Symbol
Caption: For this analysis, we used **1**  Additional File 1 - Individual Signatures
Genes (89): ABCA13, ADAM20, ANKRD37, ANO4, ARHGAP19, ASCL2, ASF1B, ATXN7, C18orf32, CCL22, CCL4L1, CCL5, CD2, CD47, CFAP161, CH25H, CORIN, CXCL10, CXCL8, CYP17A1, CYP8B1, CYSLTR1, DEFA3, DEFB129, DNAJB9, DSCAML1, F2, FAM107A, FHL5, FZD4, GABRA4, GALNT2, GLCE, GMCL2, GPC4, HILPDA, HK2, HTR1A, IFITM5, IFNB1, IFNL1, IFNL2, IFNL3, IL26, IL6, IL7R, KISS1R, KRTAP22-2, LGMN, LHX8, LONRF1, LRRC4, MAGEB5, MBNL1, NEDD8, NEK5, OR13H1, OR14I1, OR6B1, OR7D2, PAK1, PDIK1L, PDZK1IP1, PIPOX, PLAT, PPFIA4, PPM1E, PPP1R3C, REEP5, RIMKLA, RPRD1A, RTL8C, SERPINA6, SHCBP1L, SLC5A4, SP8, SPAG4, SPANXB1, SPRY1, TMED7, TMEM45A, TMEM98, TMX3, TPRX1, UGP2, UGT2B10, VAMP3, WASF3, ZNF710

Column: 41598_2020_76347_MOESM2_ESM.xlsx-MIR138-Symbol
Caption: For this analysis, we used **1**  Additional File 1 - Individual Signatures
Genes (91): AGBL4, AGO1, AHCYL2, ANKRD52, APPBP2, ARAF, ARL6IP5, ATP8B3, BICC1, BNIP3L, CASP3, CCND3, CDK19, CFAP161, CHLSN, CLNS1A, CNPY4, CSRP2, CYP1B1, CYSLTR1, DCP1A, DEFA3, DEFB129, DMKN, DRC5, DSCAML1, EDC3, EFNB3, FAAH2, FAM90A10, FAM90A7, FBRS, FERMT2, FHL5, GAGE2E, GCGR, GPR27, HELZ2, IGFBP3, ISOC1, ITLN1, LHPP, MICB, MIMS2, MLIP, MXI1, MXRA5, NFIX, NINJ1, NODAL, NRSN2, OR13H1, OR2K2, OR7D2, PLXNB2, POM121C, PPFIA4, PPIP5K1, PRAMEF20, QRICH2, RARA, RAVER1, S100A2, SACK1D, SERPINA6, SH3GL1, SHCBP1L, SIGLEC10, SIGLEC8, SLC17A6, SLC17A8, SLC3A2, SLC60A2, SOX4, SPNS2, ST6GALNAC4, TBX15, TCF7L1, TEKT3, THBS2, TMEM237, TMEM45A, TMEM81, TRPM7, TUBB3, VCX, WDR41, YBX2, ZNF362, ZNF534, ZNF710

Column: 41598_2020_76347_MOESM2_ESM.xlsx-LowTmp-Sn-Symbol
Caption: For this analysis, we used **1**  Additional File 1 - Individual Signatures
Genes (2229): AARS1, ABAT, ABCA13, ABCA5, ABCD3, ABHD13, ABHD18, ABHD6, ABI2, ABL2, ABT1, ACAD8, ACADSB, ACBD6, ACER3, ACOT13, ACOT7, ACP1, ACTA2, ACTR3, ACYP1, ADAMTS1, ADAMTS6, ADAT2, ADCY7, ADCY9, ADD3, ADGRG6, ADGRL2, ADH1C, ADM, ADNP2, ADORA2B, ADRB2, ADRM1, ADSS1, AFDN, AFF1, AFG1L, AFG2A, AFG3L2, AGK, AGO3, AGPS, AGR3, AHCTF1, AHNAK2, AIRIM, AK7, AKAP11, AKAP7, AKAP8, AKAP8L, ALDH3A1, ALDH3A2, ALG13, ALG14, ALG6, ALOX15B, ALYREF, AMD1, AMMECR1, AMOT, ANAPC10, ANAPC15, ANGPTL4, ANK3, ANKIB1, ANKMY1, ANKRD16, ANKRD26, ANKRD27, ANKRD28, ANKRD36B, ANKRD37, ANKRD39, ANKRD6, ANKS1A, ANLN, ANOS1, ANXA4, AOPEP, AP2A2, AP3M1, AP5M1, AP5S1, APAF1, APBA3, APBB3, APTX, AQP4, ARAP1, ARAP3, ARB2A, AREL1, ARFGAP2, ARFIP2, ARHGAP18, ARHGAP30, ARHGEF10, ARHGEF26, ARHGEF6, ARID2, ARID4B, ARIH2, ARL13B, ARL16, ARL4C, ARL6, ARMC10, ARMC3, ARMCX2, ARMCX3, ARNT, ARPC5L, ASAP2, ASB13, ASB3, ASB6, ASCC3, ASNS, ASPM, ASTN2, ASXL2, ATF2, ATF7, ATF7IP2, ATG10, ATG14, ATG2B, ATG4B, ATG4C, ATG4D, ATIC, ATMIN, ATP10B, ATP10D, ATP11B, ATP2B1, ATP2B4, ATP2C1, ATP6V1C1, ATP6V1D, ATP7A, ATPSCKMT, ATRN, ATRX, ATXN1, ATXN1L, ATXN2, ATXN7L1, AUH, AUNIP, AUTS2, AVPI1, AXIN1, B3GALT6, BAG2, BAG4, BAG5, BAIAP2, BAIAP2L1, BAZ1B, BAZ2B, BBOX1, BBS10, BBS2, BCCIP, BCL11A, BCL11B, BCL2L1, BCL3, BCL7B, BCLAF3, BEAN1, BEND7, BEX2, BFAR, BICC1, BICD1, BID, BIN1, BIRC6, BIVM, BKGD, BLNK, BLOC1S4, BLTP3A, BLTP3B, BMAL1, BMP2K, BMPR1A, BMPR2, BNIP1, BNIP2, BNIP3, BOP1, BORA, BPIFA2, BPTF, BRAF, BRAP, BRD1, BRD2, BRD3, BRD9, BRF2, BRIX1, BRWD1, BTBD8, BTG2, BTN2A1, BTRC, BUB1, BUD23, BUD31, C15orf40, C17orf100, C17orf58, C18orf21, C18orf54, C1orf116, C1orf198, C1orf21, C1orf53, C1orf54, C2CD2, C2CD3, C2CD5, C2orf42, C2orf69, C5AR1, C5orf22, C8orf33, C8orf76, C9orf40, C9orf78, CA2, CABP7, CALB1, CAMK2D, CAMTA2, CAPN13, CAPN14, CAPN15, CAPN3, CAPNS2, CAPS2, CARD19, CARD8, CARF, CASD1, CAVIN2, CBLL1, CBR3, CBR4, CBX1, CBX7, CC2D2A, CCDC12, CCDC120, CCDC14, CCDC146, CCDC59, CCDC8, CCDC86, CCDC91, CCDC97, CCDC9B, CCL28, CCNA1, CCNB1IP1, CCND3, CCNG1, CCNJL, CCNQ, CCSAP, CCT6B, CD14, CDADC1, CDC14B, CDC20B, CDC42BPA, CDC42SE2, CDCA4, CDH6, CDIN1, CDK12, CDK13, CDK18, CDK19, CDK2AP2, CDK5RAP1, CDKN2B, CDS1, CDS2, CEBPA, CEBPB, CELSR1, CENPB, CENPK, CENPN, CENPU, CENPV, CEP104, CEP126, CEP128, CEP164, CEP290, CEP41, CEP57, CEP83, CEPT1, CETN3, CFAP20DC, CFAP300, CFAP43, CFAP44, CFAP45, CFAP46, CFAP52, CFDP1, CFL2, CGNL1, CGRRF1, CHAC2, CHCHD3, CHCHD7, CHD9, CHFR, CHL1, CHM, CHML, CHMP4A, CHMP4B, CHMP4C, CHORDC1, CHPF2, CHPT1, CHRAC1, CHST11, CHST15, CHTOP, CIAPIN1, CIART, CIBAR1, CIRBP, CLASRP, CLCN3, CLDN8, CLDND1, CLEC16A, CLEC2B, CLHC1, CLIC6, CLIP4, CLMN, CLN5, CLNS1A, CLP1, CLPX, CMPK2, CNDP2, CNOT1, CNTN3, COA4, COASY, COG6, COL27A1, COL4A5, COL5A2, COL8A1, COMMD3, COMMD7, COPA, COPB2, COPRS, COPS3, COQ10B, COQ5, COTL1, COX11, COX15, COX20, CP, CPLANE1, CPNE8, CPSF2, CREB1, CREB3L2, CREBL2, CRISPLD1, CRNKL1, CROT, CRTC2, CRTC3, CRY1, CRY2, CRYBG2, CRYBG3, CRYM, CRYZ, CSF3, CSGALNACT1, CSNK2A2, CSTF3, CSTPP1, CTDP1, CTNNAL1, CTNNBIP1, CTPS2, CTRL, CTSK, CTU2, CUL4A, CUL4B, CUTC, CWC25, CWF19L2, CXCL10, CXCL11, CXorf38, CYB561D2, CYC1, CYP1A1, CYP1B1, CYP20A1, CYP24A1, CYP26A1, CYYR1, DAB2, DAP, DARS1, DBF4, DCAF12, DCAF6, DCAF7, DCAKD, DCBLD1, DCDC2, DCLK1, DCLRE1B, DCP2, DCPH1, DCUN1D2, DCUN1D4, DDA1, DDAH1, DDIT3, DDX17, DDX18, DDX19B, DDX21, DDX39A, DDX5, DDX50, DDX54, DDX60, DDX60L, DEDD2, DEF8, DENND11, DENND2C, DENND2D, DENND4C, DENND6A, DEPDC1B, DET1, DGKE, DGLUCY, DHPS, DHRS9, DHX30, DHX33, DHX35, DHX36, DHX9, DIS3, DISP1, DKK1, DLC1, DMAC2L, DMXL1, DMXL2, DNAAF2, DNAI3, DNAI4, DNAJA3, DNAJA4, DNAJB11, DNAJB12, DNAJB2, DNAJB6, DNAJC13, DNAJC16, DNAJC2, DNAJC9, DNALI1, DNLZ, DNMT1, DNPEP, DNTTIP2, DOCK1, DOCK4, DOCK5, DOCK7, DOK4, DOLK, DOLPP1, DPH5, DPH7, DPY19L4, DPYD, DRAP1, DRC11, DROSHA, DST, DTD1, DTNA, DTX2, DUSP1, DUSP12, DUSP14, DYNC1I2, DYNC1LI1, DYNLL1, DZIP3, E2F3, E2F8, E4F1, EAPP, EBP, ECI2, EDEM3, EDN2, EDRF1, EEF1E1, EFCAB7, EFR3A, EFS, EFTUD2, EGFL6, EGLN3, EGR1, EGR2, EGR3, EHBP1, EHD2, EHHADH, EID2, EIF2AK3, EIF2S1, EIF3B, EIF4G3, EIF5, EIF5A2, EIF6, ELAVL1, ELL2, ELL3, ELOVL6, ELP1, ELP6, EMC2, EMC3, EMC6, EMP3, EMSY, ENC1, ENO2, ENPP4, ENPP5, ENSA, ENTPD4, EPB41, EPHA4, EPHX4, EPPK1, EPSTI1, ERAP2, ERBB3, ERCC6, ERICH3, ERN1, ERRFI1, ERVK3-1, ESRP1, ESRRG, ETNK1, ETS2, EVA1A, EVA1C, EXD2, EXOC1, EXOC5, EXOC6B, EXOG, EXOSC6, EXOSC7, EXOSC9, EYA2, EYA3, FAF2, FAM107B, FAM111A, FAM114A1, FAM120A, FAM120B, FAM120C, FAM131A, FAM135A, FAM13A, FAM149B1, FAM161A, FAM168B, FAM169A, FAM204A, FAM209A, FAM209B, FAM219A, FAM241A, FAM24B, FAM32A, FAM76A, FAM76B, FANCL, FANK1, FASTKD1, FASTKD3, FAT2, FBXL15, FBXL17, FBXL2, FBXL7, FBXO22, FBXO45, FBXO8, FDX1, FECH, FEN1, FER, FGD4, FGD6, FGF1, FGF11, FGFBP1, FHIP2A, FHL1, FILIP1L, FIRRM, FJX1, FKBP5, FKTN, FLNB, FLRT3, FMNL2, FMO2, FNBP1L, FOCAD, FOS, FPGT, FRA10AC1, FRAS1, FRAT1, FRS2, FRY, FRYL, FUS, FUT4, FXN, FYB1, FYCO1, FZD1, FZD5, FZD7, G2E3, G3BP1, GAB1, GAB2, GABARAPL1, GABPB2, GADD45B, GALK2, GALNT3, GAN, GAPVD1, GAR1, GAS1, GAS2L3, GATA3, GATAD2A, GATD1, GATD3, GBE1, GBP3, GCH1, GCLC, GCNT1, GDA, GDE1, GDF15, GDPD1, GEMIN4, GET3, GFM1, GGCX, GHR, GID8, GINS3, GIT2, GKAP1, GLCE, GLOD5, GLRX, GLRX5, GLS, GMCL1, GMEB1, GMPR2, GMPS, GNE, GNL2, GNL3, GNPAT, GNPDA2, GNPNAT1, GOLPH3L, GOPC, GPAT4, GPATCH11, GPATCH3, GPATCH4, GPD1L, GPD2, GPR137B, GPR15LG, GPR176, GRAMD1C, GRAMD2A, GRAMD4, GRB10, GRHL1, GRHL2, GRPEL1, GRTP1, GSAP, GSDMC, GTF2B, GTF2E2, GTF2H1, GTF2IRD2, GTPBP10, GTPBP4, GUCD1, GUCY1B1, GXYLT1, GYG1, H1-0, H2AC25, H2BC12, H2BC12L, H2BC21, H2BC9, HCAR3, HDAC11, HDAC4, HDAC8, HDAC9, HDGFL3, HDHD2, HDIP1, HEATR5A, HECA, HECTD1, HERC1, HERC4, HES4, HEXIM1, HEXIM2, HHEX, HIBCH, HIKESHI, HILPDA, HIP1, HIRA, HK2, HLTF, HMGB3, HMGCL, HMGCR, HMMR, HMOX1, HNRNPA0, HNRNPDL, HNRNPR, HNRNPU, HOMEZ, HOOK2, HOOK3, HOPX, HPS5, HPS6, HRAS, HS6ST2, HSD11B2, HSF2, HSPA14, HSPA4, HSPA4L, HSPH1, HTR7, ICE2, ID2, ID4, IDH3B, IDI1, IER5L, IFI44, IFIH1, IFIT1, IFIT2, IFIT3, IFNAR1, IFNE, IFT27, IFT38, IFT46, IFT80, IFT81, IGF1R, IGF2BP2, IGFBP5, IKBKB, IKBKE, IL10RB, IL15, IL15RA, IL16, IL17RD, IL19, IL1B, IL1R1, IL20RB, IL23A, IL33, IL6, ILDR1, ILF3, IMP4, INAFM2, ING2, ING3, INIP, INPP4A, INPP4B, INPP5D, INSIG2, INTS12, INTS13, INTS3, INTS6, INTS7, INTU, IP6K1, IPO4, IPO8, IPPK, IQUB, IRAK2, IRF2, IRF6, IRX1, IRX4, ISCA1, ISG15, ISL1, ITGA2, ITGAE, ITGB8, ITPK1, ITPR1, IVNS1ABP, JADE2, JAG2, JUN, JUNB, JUND, KANK4, KANSL1L, KANSL2, KAT5, KATNA1, KBTBD11, KBTBD7, KBTBD8, KCMF1, KCNE1, KCNE3, KCNJ2, KCNMB4, KCTD11, KDM2A, KDM2B, KDM4C, KDM5D, KDR, KHDC1, KHDC4, KIAA0513, KIAA0586, KIAA0753, KIAA1217, KIF16B, KIF20A, KIFAP3, KIFBP, KISS1R, KLF4, KLF9, KLHDC1, KLHDC4, KLHL15, KLHL23, KLHL24, KLHL27, KLHL28, KLHL3, KLHL9, KMT2E, KMT5B, KRCC1, KRIT1, KRR1, KRT15, KRT80, KRTAP3-3, KSR1, KYAT3, LACC1, LANCL2, LARP1B, LARP4, LARP6, LARS1, LCA5, LCMT2, LDLRAD3, LEMD1, LEPR, LETM1, LFNG, LGALS8, LIF, LIFR, LIMCH1, LIN52, LIN54, LIPG, LMLN, LMO2, LMTK2, LNX1, LOC389831, LOXL4, LPAR3, LPCAT1, LPP, LRAT, LRCH3, LRFN4, LRIG2, LRP11, LRP12, LRP3, LRP8, LRRC58, LRRC8B, LRRC8D, LSM1, LSM12, LSM14A, LSM8, LTBR, LTN1, LTV1, LUC7L, LUC7L3, LURAP1L, LXN, LY6D, LYPLAL1, LYRM4, LYRM7, LYST, MAB21L3, MAD2L1, MAD2L2, MAF, MAFB, MAGEE1, MAGI3, MAGOH, MAK16, MAML3, MAN1A2, MAP2, MAP2K5, MAP3K4, MAP3K5, MAP4K4, MAP6D1, MAP7D2, MAPK6, MAPKAPK2, MAPKAPK5, MARCHF6, MARCHF8, MARF1, MAST3, MAST4, MAVS, MAX, MBD5, MBLAC2, MBNL2, MCC, MCM5, MCM6, MCM9, MCMDC2, MCTP1, MCUB, MEAK7, MED1, MED10, MED14, MED17, MED23, MED26, MED27, MED8, MEIS1, MEN1, MET, METTL21A, METTL22, METTL3, MFSD2A, MFSD8, MGA, MGAT1, MGAT4A, MGME1, MIB2, MICAL3, MICALL2, MICB, MID1, MIEF2, MINDY2, MIPOL1, MITD1, MKNK2, MLLT3, MLYCD, MMP13, MMUT, MN1, MOB3A, MOB4, MON1B, MON2, MORC2, MOSPD2, MPDU1, MPHOSPH8, MPPE1, MPPED2, MRE11, MRGBP, MRM2, MRPL10, MRPL22, MRPL4, MRPL47, MRPL54, MRPL55, MRPS12, MRPS14, MRPS18C, MRPS2, MRPS22, MRPS23, MRPS30, MRPS6, MRS2, MRTFB, MSC, MSH2, MSL3, MSTO1, MTAP, MTFMT, MTFR2, MTHFD2, MTHFD2L, MTIF3, MTMR11, MTMR14, MTNAP1, MTRES1, MTREX, MTSS1, MUC15, MUC16, MUL1, MUS81, MX1, MXD1, MXI1, MXRA5, MYB, MYDGF, MYEOV, MYH10, MYLK, MYO10, MYO9A, MZT1, N4BP2, N4BP2L2, NAA40, NAB1, NABP1, NACC1, NAE1, NAF1, NAGK, NAGLU, NAGPA, NAMPT, NAP1L4, NAP1L5, NAPEPLD, NAV2, NBAS, NBEA, NBR1, NCAPD2, NCBP1, NCOA1, NCOR1, NDRG1, NDRG2, NDST1, NDUFAF2, NDUFAF4, NDUFAF5, NDUFB5, NECTIN2, NEDD9, NEK1, NEK11, NEK3, NEK7, NEK9, NEMP1, NEURL1B, NEURL3, NFIA, NFIB, NFS1, NGDN, NHLRC2, NHLRC3, NINJ1, NIP7, NIPA2, NIPAL2, NIPAL3, NIT1, NKAPD1, NKX3-1, NME1, NME7, NMNAT1, NMRK1, NMT2, NNMT, NOC3L, NOD2, NOL6, NOL7, NOP14, NOP16, NOP2, NOPCHAP1, NOTCH1, NPAS2, NPEPL1, NPEPPS, NPLOC4, NRCAM, NREP, NRG1, NRXN3, NSDHL, NSF, NSMCE3, NSUN6, NSUN7, NT5C3A, NT5DC1, NT5DC3, NTAQ1, NTN4, NUB1, NUBP1, NUDT11, NUDT15, NUDT19, NUDT7, NUFIP1, NUP133, NUP160, NUP43, NUP54, NUP93, NUS1, NXT1, NXT2, NYNRIN, OAS1, OAS2, OBSL1, OCA2, ODC1, ODF2L, OFD1, OGFOD1, OGFRL1, OGT, OMA1, OPA1, OPN3, ORC2, ORC3, OSBPL7, OSGIN1, OSGIN2, OSMR, OSR2, OTUB1, OVOL2, OXR1, P4HA1, P4HA2, PAAF1, PABIR1, PACC1, PAK1IP1, PALS1, PANK1, PANX1, PAPSS2, PAQR6, PARD3B, PARG, PARL, PARP4, PATJ, PATL1, PAWR, PAXIP1, PBX1, PCCA, PCDH1, PCDH7, PCGF5, PCGF6, PCIF1, PCLO, PCMTD1, PDCD2, PDCD2L, PDGFB, PDIK1L, PDK3, PDK4, PDLIM2, PDLIM5, PDRG1, PDSS1, PDXK, PDZD8, PEG10, PELI1, PELI2, PEMT, PER2, PES1, PET117, PEX11A, PEX11B, PEX19, PEX6, PFDN1, PFDN4, PFKFB3, PFKFB4, PGAP1, PGBD1, PGGT1B, PGM2, PGM2L1, PGP, PGRMC2, PHACTR2, PHACTR3, PHAF1, PHEX, PHF14, PHF6, PHKG2, PHLDA1, PHLDB2, PHLPP2, PHOSPHO2, PIAS2, PIBF1, PIERCE2, PIGA, PIGF, PIGH, PIGN, PIGP, PIGV, PIGW, PIK3CD, PIM3, PIP4K2C, PIP4P1, PIP4P2, PITHD1, PITPNC1, PKP3, PKP4, PLA2G4A, PLA2R1, PLAA, PLAC8, PLCE1, PLD1, PLEKHA8, PLEKHM2, PLEKHO1, PLEKHS1, PLOD2, PLPBP, PLPP5, PMF1, PML, PMPCA, PMS1, PNLIPRP3, PNMA8A, PNPLA3, PNRC1, POF1B, POFUT4, POGZ, POLA1, POLE3, POLG2, POLI, POLK, POLR1F, POLR3F, POM121, POMGNT2, POP4, POP7, POPDC3, PORCN, POT1, PPARA, PPARGC1B, PPHLN1, PPID, PPM1A, PPM1B, PPM1K, PPM1L, PPP1R12B, PPP1R13L, PPP1R15A, PPP1R16B, PPP1R2, PPP1R21, PPP1R3B, PPP1R8, PPP1R9A, PPP2R5C, PPP3CC, PPP3R1, PPP4R3B, PPTC7, PRADC1, PRCC, PRDM16, PREP, PREPL, PRIMPOL, PRKAA2, PRKAB1, PRKACB, PRKCA, PRKCE, PRKCI, PRMT1, PRMT6, PROM2, PRPF19, PRPF31, PRPS1, PRR15L, PRRC2B, PRXL2C, PSCA, PSMC1, PSMC3, PSMC6, PSMD12, PSMD3, PSMD6, PSME3, PSMF1, PSMG3, PSMG4, PSPC1, PSPH, PSTK, PTAFR, PTBP2, PTCD3, PTER, PTGS2, PTK2, PTK6, PTPMT1, PTPN3, PTPN9, PTPRB, PTPRG, PUF60, PUM2, PURA, PUS1, PUS10, PUS7, PXYLP1, PYCR2, PYGL, QSER1, QTMAN, QTRT2, R3HCC1, R3HDM2, RAB10, RAB11FIP1, RAB11FIP4, RAB15, RAB22A, RAB23, RAB25, RAB29, RAB35, RABIF, RAD50, RAD51C, RAD54B, RAE1, RALGAPA2, RALGAPB, RARB, RASA1, RASSF3, RASSF4, RASSF6, RASSF8, RB1, RBFA, RBL2, RBM11, RBM3, RBM4, RBM41, RBM42, RBM45, RBM4B, RBM8A, RBMS3, RBP7, RBPMS, RC3H1, RCE1, RCL1, RDX, RFX3, RGS2, RGS20, RHBDD2, RHBDF2, RHBDL2, RIBC2, RIDA, RILPL2, RIMKLA, RIMKLB, RIOK3, RIOX1, RIPK2, RIPPLY3, RMI1, RNASEH1, RNASEL, RNF125, RNF126, RNF139, RNF144A, RNF146, RNF149, RNF166, RNF170, RNF183, RNF19B, RNF20, RNF216, RNF217, RNF25, RNF26, RNF41, ROR1, RPAP1, RPAP2, RPGRIP1L, RPP14, RPP40, RPS6KB1, RPUSD2, RRAGC, RRN3, RRP1, RRP15, RRP36, RRP8, RSAD2, RSF1, RSRP1, RTCA, RTCB, RTF1, RTKN, RUFY1, RWDD2A, RWDD3, RXRA, S100PBP, S1PR5, SACM1L, SAMD9L, SANBR, SAP30BP, SAP30L, SART1, SATB1, SAXO2, SBF2, SCAF8, SCAND1, SCAND3, SCAPER, SCFD2, SCLT1, SCO1, SCYL1, SDAD1, SDC4, SDF2L1, SDHAF2, SDHAF3, SEC14L3, SEC22B, SEC23IP, SEC24C, SEC31A, SECISBP2, SEL1L3, SELENOI, SELENOP, SEMA3E, SEMA3F, SEMA4B, SEMA6A, SEMA6D, SENP2, SENP7, SENP8, SEPTIN10, SERPINB9, SERPINE1, SESN3, SETD1A, SETD6, SETD9, SETMAR, SETX, SF3A1, SF3A3, SF3B3, SFPQ, SGK1, SGO2, SGPP1, SGSH, SGTA, SGTB, SH2B3, SH3BGR, SH3BP5, SH3D19, SH3PXD2A, SHB, SHISA2, SHPK, SHROOM3, SHROOM4, SIN3A, SIN3B, SIPA1, SIRT5, SIRT7, SIVA1, SIX2, SIX4, SIX5, SKAP2, SKIC3, SKIL, SLBP, SLC16A3, SLC16A4, SLC16A5, SLC19A2, SLC1A3, SLC20A2, SLC22A23, SLC23A2, SLC24A1, SLC25A15, SLC25A26, SLC25A28, SLC25A30, SLC25A32, SLC25A33, SLC25A43, SLC25A46, SLC2A1, SLC2A12, SLC2A8, SLC30A4, SLC30A5, SLC31A1, SLC33A1, SLC35B1, SLC35B3, SLC35D1, SLC35F2, SLC35F5, SLC35G2, SLC39A3, SLC39A7, SLC3A2, SLC41A2, SLC44A1, SLC44A5, SLC49A4, SLC4A4, SLC4A7, SLC5A3, SLC60A1, SLC61A1, SLC66A2, SLC67A2, SLC6A8, SLC71A1, SLC7A1, SLC7A11, SLC7A5, SLCO4C1, SLF2, SLFN11, SLITRK6, SLK, SLMAP, SMAD3, SMAD4, SMAD9, SMAGP, SMARCA1, SMARCAL1, SMARCC2, SMARCD1, SMC1A, SMC4, SMCO4, SMIM14, SMIM19, SMIM31, SMYD4, SNAPC1, SNN, SNRNP27, SNRNP40, SNRPA1, SNRPB, SNRPD1, SNRPF, SNTB2, SNUPN, SNX1, SNX19, SNX30, SOAT1, SOBP, SOCS2, SORBS2, SORL1, SOS1, SOX12, SOX4, SP2, SPAG9, SPART, SPATA17, SPATA33, SPATA6, SPCS2, SPG11, SPHK1, SPICE1, SPIDR, SPINDOC, SPNS2, SPOP, SPOUT1, SPRED1, SPRED2, SPRING1, SPRR3, SPRY2, SPRYD7, SPTLC2, SPTSSA, SPTSSB, SRA1, SRBD1, SRM, SRP72, SRSF4, SRSF5, SRSF6, SRXN1, SS18L1, SSBP2, SSPN, ST6GAL1, ST6GALNAC2, STAMBP, STARD5, STAT2, STAT6, STAU2, STC1, STEAP1, STEAP2, STEAP4, STEEP1, STIM2, STK3, STK38, STK38L, STT3A, STX11, STX17, STX19, STX7, STXBP1, STXBP4, STXBP5, STYXL1, SUDS3, SULF1, SULT1A2, SUMO3, SURF2, SURF6, SUV39H2, SVIP, SWAP70, SYBU, SYCE2, SYNCRIP, SYNE1, SYNE2, SYNJ2, SYNRG, SYTL1, SYTL2, SYTL5, TACC1, TACO1, TADA1, TAF5L, TAF7L, TAOK2, TAP2, TARDBP, TASOR, TASP1, TATDN3, TBC1D20, TBC1D24, TBC1D2B, TBC1D32, TBC1D5, TBC1D8B, TBCEL, TBK1, TBL1XR1, TCERG1, TCF12, TCIM, TDG, TDRD3, TDRD7, TEF, TEFM, TENM2, TENT4B, TENT5C, TEP1, TESMIN, TEX12, TFAM, TFB1M, TFB2M, TFCP2, TFDP2, TFPT, TGFB2, TGFBRAP1, TGM2, THADA, THAP1, THAP12, THAP4, THBD, THEM4, THNSL1, THOC2, THRAP3, THRB, THSD4, THUMPD2, TIA1, TIAM1, TIAM2, TIGD1, TIMM10B, TIMM50, TIMMDC1, TIPIN, TLE1, TLR5, TMA16, TMCC3, TMCO6, TMED8, TMEM11, TMEM116, TMEM125, TMEM126A, TMEM126B, TMEM127, TMEM135, TMEM144, TMEM158, TMEM160, TMEM165, TMEM17, TMEM178A, TMEM181, TMEM182, TMEM185A, TMEM187, TMEM201, TMEM218, TMEM242, TMEM250, TMEM260, TMEM41A, TMEM41B, TMEM42, TMEM45A, TMEM63C, TMEM65, TMEM68, TMTC1, TMTC2, TMTC3, TMTC4, TMX3, TMX4, TNFRSF11A, TNFSF9, TNIK, TNKS, TNNI3K, TNS1, TNS3, TOGARAM1, TOMM20, TOMM22, TOMM40, TOMM5, TOP1, TOP2A, TOR1A, TOR3A, TP53, TP53BP1, TP63, TPD52L2, TPPP3, TPRA1, TPRKB, TRADD, TRAF3IP2, TRAM1L1, TRANK1, TRAPPC13, TRAPPC2L, TRERF1, TREX1, TRIB1, TRIB3, TRIM13, TRIM2, TRIM26, TRIM4, TRIM47, TRIM5, TRIM56, TRIM6, TRIM69, TRIOBP, TRIP11, TRIQK, TRMT13, TRMT1L, TRMT6, TRNT1, TRPC1, TRRAP, TRUB2, TSC22D1, TSEN15, TSFM, TSGA10, TSHZ1, TSKU, TSLIG3B, TSLP, TSPAN12, TSPYL4, TSPYL5, TTC14, TTC17, TTC23, TTC32, TTC33, TTC39B, TTC8, TTC9, TTC9C, TTLL5, TUBGCP4, TUBGCP5, TUSC2, TUT4, TUT7, TXNDC11, TXNRD1, TYW3, UACA, UBA5, UBAC2, UBALD1, UBALD2, UBAP2L, UBE2G1, UBE2G2, UBE2J2, UBE2L3, UBE2S, UBE3B, UBIAD1, UBN2, UBR1, UBR2, UBR5, UBR7, UBTF, UBXN2B, UCHL3, UCP2, UFD1, UFSP2, UGP2, UHRF2, UIMC1, UNC50, UNG, UNK, UPF2, UPP1, UQCC1, UQCC4, URM1, USF3, USO1, USP12, USP16, USP28, USP30, USP31, USP33, USP36, USP40, USP45, USP48, USP54, USP6NL, USP9Y, UST, UTP11, UTP15, UTP4, UTRN, UVRAG, VAMP1, VANGL2, VAV3, VCPKMT, VEGFA, VILL, VIPAS39, VKORC1L1, VLDLR, VMP1, VPS13A, VPS13B, VPS13C, VPS13D, VPS26B, VPS35, VPS35L, VPS36, VPS50, VPS72, VRK1, VSNL1, VTCN1, VWA8, WASF1, WASF3, WASHC2C, WASHC3, WASHC4, WBP11, WBP1L, WDFY3, WDR20, WDR37, WDR43, WDR53, WDR6, WDR7, WFDC3, WHAMM, WHR1, WIPI1, WNT10A, WRN, WSB1, WTIP, WWC3, XBP1, XPA, XPO1, XPO4, XRCC1, YARS1, YEATS2, YEATS4, YIPF4, YKT6, YLPM1, YOD1, YRDC, YY1AP1, ZBBX, ZBED4, ZBED5, ZBED8, ZBTB2, ZBTB24, ZBTB4, ZBTB41, ZBTB42, ZC2HC1C, ZC3H12C, ZC3H4, ZC3H6, ZC3HAV1L, ZDHHC16, ZDHHC8, ZFAND2A, ZFC3H1, ZFP3, ZFYVE26, ZKSCAN1, ZMAT3, ZMYM1, ZMYM2, ZMYM4, ZMYM5, ZMYM6, ZMYND19, ZMYND8, ZNF112, ZNF117, ZNF12, ZNF124, ZNF142, ZNF182, ZNF189, ZNF200, ZNF207, ZNF22, ZNF226, ZNF234, ZNF248, ZNF251, ZNF26, ZNF260, ZNF274, ZNF275, ZNF280D, ZNF285, ZNF30, ZNF302, ZNF320, ZNF322, ZNF334, ZNF33A, ZNF33B, ZNF37A, ZNF397, ZNF398, ZNF404, ZNF428, ZNF440, ZNF45, ZNF462, ZNF469, ZNF471, ZNF496, ZNF512, ZNF514, ZNF518B, ZNF532, ZNF561, ZNF562, ZNF568, ZNF584, ZNF585B, ZNF593, ZNF598, ZNF605, ZNF608, ZNF610, ZNF621, ZNF622, ZNF629, ZNF638, ZNF639, ZNF655, ZNF668, ZNF692, ZNF717, ZNF746, ZNF77, ZNF777, ZNF780A, ZNF787, ZNF83, ZNF879, ZNF91, ZNHIT6, ZNRD2, ZNRF3, ZRANB1, ZRANB2, ZSCAN12, ZSCAN25, ZSCAN31, ZSCAN9
